Paper: PMC12169807
Source: Rummagene, which extracts columns of genes from supplementary tables. Genes are given as human symbols even where the study used another organism, and not in the table's order.

Column: nen-2025-0115-0005-542223.nxml-Table_2-Affected_gene
Genes (22): ABCC8, AMHR2, APC, CYP19A1, FH, FREM2, GNAS, HABP2, KCNJ5, KLF11, LHCGR, MAX, MEN1, NF1, NR5A1, RET, SDHB, TP53, TSC2, VHL, WFS1, ZNRF3

Column: nen-2025-0115-0005-542223.nxml-Table_3-Gene_variants_in_which_were_identified
Genes (9): ABCC8, APC, GNAS, HABP2, KCNJ5, KLF11, SDHB, TP53, ZNRF3

Column: Supplementary_material-Suppl.2-s2.docx-0-Affected_gene
Genes (22): ABCC8, AMHR2, APC, ARX, CYP19A1, FH, FREM2, GNAS, HABP2, KCNJ5, KLF11, LHCGR, MAX, MEN1, NF1, NR5A1, RET, SDHB, TP53, VHL, WFS1, ZNRF3
